Paper: PMC11657131
Gene lists read by software from the paper's tables and supplementary files (Rummagene). Names were converted to human gene symbols, whatever the organism studied; row order is not kept.

Column: 13045_2024_1643_MOESM2_ESM.xlsx-Table_S6-Supplementary_Table_6_Sequences_of_primers_used_for_PCR_in_this_study
Genes (13): GAPDH, SLC38A4, PROM1, SLC38A2, SLC7A11, CD44, LGR5, SLC6A15, SLC1A5, SLC6A19, SLC7A5, SLC38A5, SLC38A3
